Paper: PMC10622543 (part 2 of 2)
Source: Rummagene, which extracts columns of genes from supplementary tables. Genes are given as human symbols even where the study used another organism, and not in the table's order.

Column: 41698_2023_466_MOESM2_ESM.xlsx-UroBC-01_-_Parental-GENE
Caption: To further define the molecular profile of the SarBC-0**1**  Supplementary Data 1
Genes (379): A4GNT, ABCG5, ABHD16A, ACOT12, ACOXL, ACSF2, ACTC1, ADAMTS3, ADAMTSL4, ADGRE5, ADH1C, AHRR, AIFM3, ALPK2, AMN, AMOT, AMY2A, ANKMY1, ANKRD30B, ANKRD66, ANO8, ANXA2, ARNT2, ASH1L, ASIC5, ATAD2B, ATG16L2, ATG2A, ATP5PF, ATP6V0E2, ATP6V1C2, ATXN7L1, BCAM, BHLHE22, BIRC6, BLTP2, BOP1, C12orf75, C17orf75, C3orf22, C7, CACNA1I, CACNG1, CACNG7, CASP4, CCDC18, CCDC91, CCNF, CD19, CDH5, CEL, CELSR1, CEP126, CEP164, CEP170B, CES2, CES3, CFAP65, CFHR1, CHD2, CHPF2, CHRDL1, CKAP4, CLEC11A, CLNK, CLSTN2, COL11A2, COL6A3, COLEC12, CRACR2A, CREB3L3, CSMD1, CTXN3, CYLC1, DCAF4L1, DCHS1, DCLRE1B, DDX11, DENND4B, DEPDC5, DGKB, DHRS7, DHX8, DLL4, DMGDH, DNAH7, DNHD1, DOCK10, DOCK2, DOP1B, DSCAML1, DST, ECT2, EGF, EIF2AK3, EIF2AK4, EIF2B5, ELAVL3, ELF3, EMILIN1, EML2, EPHA6, EPHX1, EPM2AIP1, EPS15, EVL, EVX2, EZR, FAM13C, FAM180A, FAM81B, FAT4, FBXO47, FOXF2, FRG2C, FRMD8, GAPVD1, GAREM2, GASK1B, GATA3, GDF10, GDF7, GLTPD2, GLUD2, GNB2, GPR108, GPR158, GRAP2, GRK1, GRK7, GTF3C1, H2BC26, H3C1, HAGHL, HDAC1, HEATR1, HELLS, HERC2, HIVEP1, HOPX, HOXA13, HOXD10, HPSE2, HRNR, HS3ST3A1, HSPA2, IDH3B, IGDCC3, IGFBP7, IGSF10, IGSF3, IL4I1, IL9R, INPP5D, IQCB1, IQSEC3, IRS2, ITGA11, ITPR1, ITPR3, KANSL1, KAT14, KAT6A, KAT7, KDM3A, KDM5B, KDM5C, KIAA1671, KIF27, KLHDC1, KLHDC7A, KMT2B, KRT12, L3MBTL4, LBR, LDHC, LEF1, LGI1, LIN7C, LMBRD2, LNPK, LRFN4, LRP2, LRRC8B, LTBP4, LVRN, LY9, LYPD8, LYRM7, MAB21L2, MADD, MAK, MAOA, MBD6, MFAP5, MGAT3, MICAL3, MLLT3, MMADHC, MPND, MRC2, MUC16, MYH14, MYH3, MYO16, MYO7B, NACAD, NASP, NAV3, NCKAP1, NDUFB5, NETO1, NLRP2, NME7, NOL9, NOLC1, NPY2R, NUDCD1, NXPH2, OBSCN, OCEL1, ODAD3, OR10K1, OR1D2, OR2A25, OR2T1, OR52N4, OR5AN1, OSBPL1A, OTOG, P4HB, PACS2, PAMR1, PARP14, PARP9, PCDHA2, PCDHA8, PDS5A, PEX6, PFKL, PGS1, PHF12, PIDD1, PIGS, PLA2G4E, PLEKHA6, PNPLA6, POLD2, POTEH, PPARG, PPARGC1B, PRDM13, PRDM5, PREPL, PRKCG, PROCA1, PUF60, PYGB, PYGM, R3HDML, RAG1, RALYL, RASAL2, RASL10B, RBM25, RBM46, REXO1, RFX6, RGMA, RGPD3, RHOA, RHOB, RIMS1, RIMS3, RIN3, RNF111, RNF135, RNF14, RP1L1, RRAS2, RSPH6A, RUSC1, RXRG, RYR1, RYR2, SACK1B, SACS, SBK3, SCMH1, SCN11A, SCNN1D, SCRN2, SCYL3, SEC14L4, SEC14L6, SEMA3D, SEMA5B, SEMA6D, SERPINB13, SERPINI2, SH3D19, SHOC1, SHPRH, SLC12A7, SLC13A4, SLC24A1, SLC25A22, SLC26A2, SLC35B1, SLC4A8, SLC5A5, SLC7A4, SLITRK5, SLU7, SMARCA2, SMG6, SNRNP35, SNX18, SNX7, SORCS3, SPEG, SPPL2C, SPTBN1, SQSTM1, SRD5A2, SRFBP1, STAB1, STBD1, STOX2, STRA6, SUSD5, SYAP1, SYNE1, TACC2, TAS2R41, TEK, TEX2, TGOLN2, TLE2, TLR5, TM9SF3, TMPRSS7, TP53, TPD52L1, TPD52L3, TPGS2, TPTE, TRIB2, TRPS1, TRRAP, TSC1, TUBA1A, TULP4, UBC, UNC119B, USF3, USP13, USP6, UTRN, VGF, VIT, XPR1, ZBED8L, ZC2HC1C, ZER1, ZFHX3, ZFHX4, ZFP57, ZMYND11, ZNF217, ZNF267, ZNF366, ZNF679, ZNF687, ZNF771, ZNF84, ZNF860, ZNF92, ZSWIM3

Column: 41698_2023_466_MOESM2_ESM.xlsx-UroBC-01_-_Parental-GENEID
Caption: To further define the molecular profile of the SarBC-0**1**  Supplementary Data 1
Genes (381): A4GNT, ABCG5, ABHD16A, ACOT12, ACOXL, ACSF2, ACTC1, ADAMTS3, ADAMTSL4, ADGRE5, ADH1C, AHRR, AIFM3, ALPK2, AMN, AMOT, AMY2A, ANKMY1, ANKRD30B, ANKRD66, ANO8, ANXA2, ARNT2, ASH1L, ASIC5, ATAD2B, ATG16L2, ATG2A, ATP5PF, ATP6V0E2, ATP6V1C2, ATXN7L1, BCAM, BHLHE22, BIRC6, BLTP2, BOP1, C12orf75, C17orf75, C3orf22, C7, CACNA1I, CACNG1, CACNG7, CASP4, CCDC18, CCDC91, CCNF, CD19, CDH5, CEL, CELSR1, CEP126, CEP164, CEP170B, CES2, CES3, CFAP65, CFHR1, CHD2, CHPF2, CHRDL1, CKAP4, CLEC11A, CLNK, CLSTN2, COL11A2, COL6A3, COLEC12, CRACR2A, CREB3L3, CSMD1, CTXN3, CYLC1, DCAF4L1, DCHS1, DCLRE1B, DDX11, DENND4B, DEPDC5, DGKB, DHRS7, DHX8, DLL4, DMGDH, DNAH7, DNHD1, DOCK10, DOCK2, DOP1B, DSCAML1, DST, ECT2, EGF, EIF2AK3, EIF2AK4, EIF2B5, ELAVL3, ELF3, EMILIN1, EML2, EPHA6, EPHX1, EPM2AIP1, EPS15, EVL, EVX2, EZR, FAM13C, FAM180A, FAM81B, FAT4, FBXO47, FOXF2, FRG2C, FRMD8, GAPVD1, GAREM2, GASK1B, GATA3, GDF10, GDF7, GLTPD2, GLUD2, GNB2, GPR108, GPR158, GRAP2, GRK1, GRK7, GTF3C1, H2BC26, H3C1, HAGHL, HDAC1, HEATR1, HELLS, HERC2, HIVEP1, HOPX, HOXA13, HOXD10, HPSE2, HRNR, HS3ST3A1, HSPA2, IDH3B, IGDCC3, IGFBP7, IGSF10, IGSF3, IL4I1, IL9R, INPP5D, IQCB1, IQSEC3, IRS2, ITGA11, ITPR1, ITPR3, KANSL1, KAT14, KAT6A, KAT7, KDM3A, KDM5B, KDM5C, KIAA1671, KIF27, KLHDC1, KLHDC7A, KMT2B, KRT12, L3MBTL4, LBR, LDHC, LEF1, LGI1, LIN7C, LMBRD2, LNPK, LOC730098, LRFN4, LRP2, LRRC8B, LTBP4, LVRN, LY9, LYPD8, LYRM7, MAB21L2, MADD, MAK, MAOA, MBD6, MFAP5, MGAT3, MICAL3, MLLT3, MMADHC, MPND, MRC2, MUC16, MYH14, MYH3, MYO16, MYO7B, NACAD, NASP, NAV3, NCKAP1, NDUFB5, NETO1, NLRP2, NME7, NOL9, NOLC1, NPY2R, NUDCD1, NXPH2, OBSCN, OCEL1, ODAD3, OR10K1, OR1D2, OR2A25, OR2T1, OR52N4, OR5AN1, OSBPL1A, OTOG, P4HB, PACS2, PAMR1, PARP14, PARP9, PCDHA2, PCDHA8, PDS5A, PEX6, PFKL, PGS1, PHF12, PIDD1, PIGS, PLA2G4E, PLEKHA6, PNPLA6, POLD2, POTEH, PPARG, PPARGC1B, PRDM13, PRDM5, PREPL, PRKCG, PROCA1, PUF60, PYGB, PYGM, R3HDML, RAG1, RALYL, RASAL2, RASL10B, RBM25, RBM46, REXO1, REXO5, RFX6, RGMA, RGPD3, RHOA, RHOB, RIMS1, RIMS3, RIN3, RNF111, RNF135, RNF14, RP1L1, RRAS2, RSPH6A, RUSC1, RXRG, RYR1, RYR2, SACK1B, SACS, SBK3, SCMH1, SCN11A, SCNN1D, SCRN2, SCYL3, SEC14L4, SEC14L6, SEMA3D, SEMA5B, SEMA6D, SERPINB13, SERPINI2, SH3D19, SHOC1, SHPRH, SLC12A7, SLC13A4, SLC24A1, SLC25A22, SLC26A2, SLC35B1, SLC4A8, SLC5A5, SLC7A4, SLITRK5, SLU7, SMARCA2, SMG6, SNRNP35, SNX18, SNX7, SORCS3, SPEG, SPPL2C, SPTBN1, SQSTM1, SRD5A2, SRFBP1, STAB1, STBD1, STOX2, STRA6, SUSD5, SYAP1, SYNE1, TACC2, TAS2R41, TEK, TEX2, TGOLN2, TLE2, TLR5, TM9SF3, TMPRSS7, TP53, TPD52L1, TPD52L3, TPGS2, TPTE, TRIB2, TRPS1, TRRAP, TSC1, TUBA1A, TULP4, UBC, UNC119B, USF3, USP13, USP6, UTRN, VGF, VIT, XPR1, ZBED8L, ZC2HC1C, ZER1, ZFHX3, ZFHX4, ZFP57, ZMYND11, ZNF217, ZNF267, ZNF366, ZNF679, ZNF687, ZNF771, ZNF84, ZNF860, ZNF92, ZSWIM3

Column: 41698_2023_466_MOESM2_ESM.xlsx-UroBC-01_-_Org_P6-GENE
Caption: To further define the molecular profile of the SarBC-0**1**  Supplementary Data 1
Genes (374): A4GNT, ABCG5, ABHD16A, ACOT12, ACOXL, ACSF2, ACTC1, ADAMTS3, ADAMTSL4, ADGRE5, ADH1C, AHRR, AIFM3, ALDH4A1, ALPK2, AMN, AMOT, AMY2A, ANKRD30B, ANKRD66, ANO8, ANXA2, ARMCX3, ARNT2, ASIC5, ATAD2B, ATG16L2, ATG2A, ATP5PF, ATP6V0E2, ATP6V1C2, ATXN7L1, BCAM, BHLHE22, BIRC6, BLTP2, BOP1, C12orf75, C17orf75, C3orf22, C7, CACNA1I, CACNG1, CACNG7, CASP4, CCDC18, CCDC91, CCNF, CD19, CDH5, CEL, CELSR1, CEP126, CEP164, CEP170B, CES2, CES3, CFAP65, CFHR1, CHD2, CHPF2, CHRDL1, CKAP4, CLEC11A, CLNK, CLSTN2, COL11A2, COL6A3, COLEC12, CPEB2, CRACR2A, CREB3L3, CSMD1, CTXN3, CYLC1, DCAF4L1, DCHS1, DCLRE1B, DDX11, DENND4B, DEPDC5, DGKB, DHRS7, DHX8, DMGDH, DNAH7, DNHD1, DOCK10, DOCK2, DOP1B, DSCAML1, DST, DUT, ECT2, EGF, EIF2AK3, EIF2AK4, EIF2B5, EIF3M, ELAVL3, ELF3, EMILIN1, EML2, EPHX1, EPM2AIP1, EPPK1, EPS15, EVL, EVX2, EZR, FAM180A, FAM81B, FAT4, FBXO47, FOXF2, FRG2C, FRMD8, GAPVD1, GAREM2, GASK1B, GATA3, GDF7, GLTPD2, GLUD2, GNB2, GPR108, GPR158, GRAP2, GRK1, GRK7, GTF3C1, H2AC21, H2BC26, H3C1, HAGHL, HDAC1, HELLS, HERC2, HES4, HID1, HIVEP1, HOXA13, HPSE2, HSPA2, IDH3B, IGDCC3, IGFBP7, IGSF10, IGSF3, INPP5D, IQCB1, IQSEC3, ITGA11, ITPR1, ITPR3, KANSL1, KAT14, KAT6A, KAT7, KDM3A, KDM5C, KIAA1671, KIF14, KIF27, KLHDC1, KLHDC7A, KMT2B, KRT12, L3MBTL4, LAMB2, LBR, LDHC, LEF1, LGI1, LMBRD2, LRFN4, LRP2, LRRC8B, LTBP4, LVRN, LY9, LYRM7, MADD, MAK, MAOA, MAPK8IP2, MBD6, MFAP5, MGAT3, MICAL3, MLLT3, MMADHC, MPND, MRC2, MUC16, MYH14, MYH3, MYO16, MYO7B, NACAD, NASP, NAV3, NCKAP1, NDUFB5, NETO1, NLRP2, NME7, NOL9, NOLC1, NPY2R, NUDCD1, NXPH2, OBSCN, OCEL1, ODAD3, OR10K1, OR1D2, OR2A25, OR2T1, OR52N4, OR5AN1, OSBPL1A, OTOG, P4HB, PACS2, PAMR1, PARP14, PCDHA2, PCDHA8, PDS5A, PEX6, PGPEP1, PGS1, PHF12, PIDD1, PLA2G4E, PLEKHA6, PNPLA6, POLD2, POLQ, POTEH, PPARG, PPARGC1B, PRB1, PRDM13, PRDM5, PREPL, PRKCG, PROCA1, PUF60, PYGB, PYGM, R3HDML, RAG1, RALYL, RASL10B, RBM25, RBM46, REXO1, RFX6, RGMA, RGPD3, RHOA, RHOB, RIMS1, RIMS3, RNF111, RNF135, RNF14, RNF144A, RP1L1, RRAS2, RSPH6A, RUSC1, RXRG, RYR1, RYR2, SACK1B, SACS, SBK3, SCMH1, SCN11A, SCNN1D, SCRN2, SCYL3, SEC14L4, SEC14L6, SEMA3D, SEMA5B, SEMA6D, SERPINB13, SERPINI2, SH3D19, SHC1, SHOC1, SHPRH, SLC12A7, SLC13A4, SLC24A1, SLC25A22, SLC26A2, SLC27A5, SLC35B1, SLC4A8, SLC5A5, SLC7A4, SLITRK5, SLU7, SMARCA2, SMG6, SNX18, SNX7, SORCS3, SPEG, SPPL2C, SPTBN1, SRD5A2, SRFBP1, STAB1, STARD9, STBD1, STOX2, SYNE1, TACC2, TAS2R41, TBC1D16, TECRL, TEK, TEX2, TEX30, TGOLN2, TLE2, TLR5, TM7SF3, TM9SF3, TMPRSS7, TP53, TPD52L1, TPD52L3, TPGS2, TPTE, TRIB2, TRPS1, TSC1, TUBA1A, TULP4, UBC, UNC119B, USF3, USP13, USP6, UTRN, VGF, VIT, VPS8, XPR1, ZBED8L, ZC2HC1C, ZER1, ZFHX3, ZFHX4, ZFP57, ZMYND11, ZNF217, ZNF267, ZNF366, ZNF679, ZNF687, ZNF771, ZNF804A, ZNF84, ZNF860, ZNF92, ZSWIM3

Column: 41698_2023_466_MOESM2_ESM.xlsx-UroBC-01_-_Org_P6-ENSEMBL_ID
Caption: To further define the molecular profile of the SarBC-0**1**  Supplementary Data 1
Genes (376): A4GNT, ABCG5, ABHD16A, ACOT12, ACOXL, ACSF2, ACTC1, ADAMTS3, ADAMTSL4, ADGRE5, ADH1C, AHRR, AIFM3, ALDH4A1, ALPK2, AMN, AMOT, AMY2A, ANKRD30B, ANKRD66, ANO8, ANXA2, ARMCX3, ARNT2, ASIC5, ATAD2B, ATG16L2, ATG2A, ATP5PF, ATP6V0E2, ATP6V1C2, ATXN7L1, BCAM, BHLHE22, BIRC6, BLTP2, BOP1, C12orf75, C17orf75, C3orf22, C7, CACNA1I, CACNG1, CACNG7, CASP4, CCDC18, CCDC91, CCNF, CD19, CDH5, CEL, CELSR1, CEP126, CEP164, CEP170B, CES2, CES3, CFAP65, CFHR1, CHD2, CHPF2, CHRDL1, CKAP4, CLEC11A, CLNK, CLSTN2, COL11A2, COL6A3, COLEC12, CPEB2, CRACR2A, CREB3L3, CSMD1, CTXN3, CYLC1, DCAF4L1, DCHS1, DCLRE1B, DDX11, DENND4B, DEPDC5, DGKB, DHRS7, DHX8, DMGDH, DNAH7, DNHD1, DOCK10, DOCK2, DOP1B, DSCAML1, DST, DUT, ECT2, EGF, EIF2AK3, EIF2AK4, EIF2B5, EIF3M, ELAVL3, ELF3, EMILIN1, EML2, EPHX1, EPM2AIP1, EPPK1, EPS15, EVL, EVX2, EZR, FAM180A, FAM81B, FAT4, FBXO47, FOXF2, FRG2C, FRMD8, GAPVD1, GAREM2, GASK1B, GATA3, GDF7, GLTPD2, GLUD2, GNB2, GPR108, GPR158, GRAP2, GRK1, GRK7, GTF3C1, H2AC21, H2BC26, H3C1, HAGHL, HDAC1, HELLS, HERC2, HES4, HID1, HIVEP1, HOXA13, HPSE2, HSPA2, IDH3B, IGDCC3, IGFBP7, IGSF10, IGSF3, INPP5D, IQCB1, IQSEC3, ITGA11, ITPR1, ITPR3, KANSL1, KAT14, KAT6A, KAT7, KDM3A, KDM5C, KIAA1671, KIF14, KIF27, KLHDC1, KLHDC7A, KMT2B, KRT12, L3MBTL4, LAMB2, LBR, LDHC, LEF1, LGI1, LMBRD2, LOC730098, LRFN4, LRP2, LRRC8B, LTBP4, LVRN, LY9, LYRM7, MADD, MAK, MAOA, MAPK8IP2, MBD6, MFAP5, MGAT3, MICAL3, MLLT3, MMADHC, MPND, MRC2, MUC16, MYH14, MYH3, MYO16, MYO7B, NACAD, NASP, NAV3, NCKAP1, NDUFB5, NETO1, NLRP2, NME7, NOL9, NOLC1, NPY2R, NUDCD1, NXPH2, OBSCN, OCEL1, ODAD3, OR10K1, OR1D2, OR2A25, OR2T1, OR52N4, OR5AN1, OSBPL1A, OTOG, P4HB, PACS2, PAMR1, PARP14, PCDHA2, PCDHA8, PDS5A, PEX6, PGPEP1, PGS1, PHF12, PIDD1, PLA2G4E, PLEKHA6, PNPLA6, POLD2, POLQ, POTEH, PPARG, PPARGC1B, PRB1, PRDM13, PRDM5, PREPL, PRKCG, PROCA1, PUF60, PYGB, PYGM, R3HDML, RAG1, RALYL, RASL10B, RBM25, RBM46, REXO1, REXO5, RFX6, RGMA, RGPD3, RHOA, RHOB, RIMS1, RIMS3, RNF111, RNF135, RNF14, RNF144A, RP1L1, RRAS2, RSPH6A, RUSC1, RXRG, RYR1, RYR2, SACK1B, SACS, SBK3, SCMH1, SCN11A, SCNN1D, SCRN2, SCYL3, SEC14L4, SEC14L6, SEMA3D, SEMA5B, SEMA6D, SERPINB13, SERPINI2, SH3D19, SHC1, SHOC1, SHPRH, SLC12A7, SLC13A4, SLC24A1, SLC25A22, SLC26A2, SLC27A5, SLC35B1, SLC4A8, SLC5A5, SLC7A4, SLITRK5, SLU7, SMARCA2, SMG6, SNX18, SNX7, SORCS3, SPEG, SPPL2C, SPTBN1, SRD5A2, SRFBP1, STAB1, STARD9, STBD1, STOX2, SYNE1, TACC2, TAS2R41, TBC1D16, TECRL, TEK, TEX2, TEX30, TGOLN2, TLE2, TLR5, TM7SF3, TM9SF3, TMPRSS7, TP53, TPD52L1, TPD52L3, TPGS2, TPTE, TRIB2, TRPS1, TSC1, TUBA1A, TULP4, UBC, UNC119B, USF3, USP13, USP6, UTRN, VGF, VIT, VPS8, XPR1, ZBED8L, ZC2HC1C, ZER1, ZFHX3, ZFHX4, ZFP57, ZMYND11, ZNF217, ZNF267, ZNF366, ZNF679, ZNF687, ZNF771, ZNF804A, ZNF84, ZNF860, ZNF92, ZSWIM3

Column: 41698_2023_466_MOESM2_ESM.xlsx-UroBC-01_-_Org_P19-GENE
Caption: To further define the molecular profile of the SarBC-0**1**  Supplementary Data 1
Genes (449): A4GNT, ABCA8, ABCG5, ABHD16A, ACOT12, ACOXL, ACSF2, ACTC1, ADAM7, ADAMTS3, ADAMTSL4, ADGRE5, ADGRF5, ADGRG1, ADH1C, AHRR, AIFM3, ALDH4A1, ALPK2, AMN, AMOT, AMY2A, ANKRD30B, ANKRD66, ANO8, ANXA2, APOB, ARHGAP44, ARMCX3, ARNT2, ASH1L, ASIC5, ASPRV1, ATAD2B, ATAD5, ATG16L2, ATG2A, ATP5PF, ATP6V0E2, ATP6V1C2, ATXN7L1, BCAM, BHLHE22, BIRC6, BLTP2, BOP1, C12orf75, C17orf75, C3orf22, C7, CACNA1I, CACNG1, CACNG7, CASP4, CCDC18, CCDC91, CCL25, CCNF, CD19, CDC42EP4, CDH5, CDK12, CEL, CELSR1, CEP126, CEP164, CEP170B, CES2, CES3, CETP, CFAP65, CFHR1, CHD2, CHPF2, CHRDL1, CKAP4, CLEC11A, CLNK, CLSTN2, CNOT12, COL11A2, COL19A1, COL3A1, COL6A3, COLEC12, CPEB2, CRACR2A, CREB3L3, CSMD1, CTXN3, CUL1, CYLC1, CYP2B6, DAB2IP, DCAF4L1, DCHS1, DCLRE1B, DDX11, DENND4B, DEPDC5, DGKB, DHRS7, DHX8, DLL4, DMGDH, DNAH11, DNAH7, DNHD1, DOCK10, DOCK2, DOP1B, DSCAML1, DST, DUT, ECT2, EGF, EIF2AK3, EIF2AK4, EIF2B5, EIF3M, ELAVL3, ELF3, EMILIN1, EML2, EPHA6, EPHX1, EPM2AIP1, EPS15, EVL, EVPL, EVX2, EZR, FAM180A, FAM81B, FAT2, FAT4, FBXO47, FOXF2, FRG2C, FRMD8, FRMPD1, FTL, GAPVD1, GAREM2, GASK1B, GATA3, GDF7, GLTPD2, GLUD2, GNB2, GPR108, GPR155, GPR158, GRAP2, GRK1, GRK7, GTF2B, GTF3C1, H2AC21, H2BC26, H3C1, HAGHL, HDAC1, HEATR1, HELLS, HERC2, HES4, HIVEP1, HK3, HOXA13, HPSE2, HRNR, HSPA2, IDH3B, IGDCC3, IGFBP7, IGSF10, IGSF3, IL9R, INPP5D, INTS2, IQCB1, IQCN, IQSEC3, IRS2, ITGA11, ITPR1, ITPR3, KANSL1, KAT14, KAT6A, KAT7, KDM3A, KDM5B, KDM5C, KIAA1671, KIF14, KIF27, KLHDC1, KLHDC7A, KMT2B, KRT12, L3MBTL4, LAMB2, LAMC3, LBR, LDHC, LEF1, LGI1, LMBRD2, LNPK, LRFN4, LRP2, LRRC25, LRRC8B, LRRC8E, LRRTM2, LTBP4, LVRN, LY9, LYPD8, LYRM7, MADD, MAK, MAML2, MAOA, MAPK8IP2, MBD6, MCM3AP, MED30, MFAP5, MGAT3, MICAL3, MLLT3, MMADHC, MPND, MPPED2, MRC2, MUC16, MYH11, MYH14, MYH3, MYO16, MYO7B, NACAD, NASP, NAV3, NCKAP1, NCOR1, NDUFB5, NETO1, NLRP2, NME7, NOL6, NOL9, NOLC1, NOX3, NPY2R, NUDCD1, NUFIP2, NUP188, NXPH2, OBSCN, OCEL1, ODAD3, OR10H3, OR10K1, OR1D2, OR2A25, OR2T1, OR52N4, OR5AN1, OR8B2, OSBPL1A, OTOG, P4HB, PACS1, PACS2, PALD1, PAMR1, PARP14, PARP2, PARP9, PCDHA2, PCDHA8, PCDHGB7, PDS5A, PEX6, PGPEP1, PGS1, PHAF1, PHF12, PIDD1, PLA2G4E, PLCH1, PLEKHA6, PNPLA6, POLD2, POLQ, POTEH, PPARG, PPARGC1B, PRADC1, PRB1, PRDM13, PRDM5, PREPL, PRKCG, PROCA1, PUF60, PYGB, PYGM, R3HDML, RAG1, RALYL, RASAL2, RASL10B, RBM25, RBM46, RELCH, REXO1, RFX6, RGMA, RGPD3, RHOA, RHOB, RIMS1, RIMS3, RIN3, RNF111, RNF135, RNF14, RNGTT, RP1L1, RRAS2, RSPH6A, RUSC1, RXRG, RYR1, RYR2, SACK1B, SACS, SBK3, SCMH1, SCN11A, SCNN1D, SCRN2, SCYL3, SEC14L4, SEC14L6, SEMA3D, SEMA5B, SEMA6D, SERPINB13, SERPINI2, SH3D19, SHC1, SHOC1, SHPRH, SKIL, SLC12A4, SLC12A7, SLC13A4, SLC24A1, SLC25A22, SLC26A2, SLC35B1, SLC4A8, SLC5A5, SLC7A4, SLITRK5, SLU7, SMARCA2, SMG6, SNX18, SNX7, SORCS3, SPEG, SPPL2C, SPTBN1, SQSTM1, SRD5A2, SRFBP1, STAB1, STARD9, STBD1, STOX2, STRA6, STXBP1, SYNE1, SYTL2, TACC2, TAS2R19, TAS2R41, TEK, TEX2, TEX30, TGOLN2, TLE2, TLR5, TM9SF3, TMPRSS7, TP53, TPD52L1, TPD52L3, TPGS2, TPTE, TRAPPC13, TRIB2, TRIM25, TRPS1, TSC1, TUBA1A, TULP4, UBC, ULK1, ULK4, UNC119B, USF3, USP13, USP28, USP6, UTRN, VGF, VIT, VPS8, XPR1, ZBED1, ZBED8L, ZC2HC1C, ZER1, ZFHX2, ZFHX3, ZFHX4, ZFP57, ZFPL1, ZMYM1, ZMYND11, ZNF217, ZNF267, ZNF366, ZNF546, ZNF679, ZNF687, ZNF771, ZNF84, ZNF860, ZNF92, ZSWIM3

Column: 41698_2023_466_MOESM2_ESM.xlsx-UroBC-01_-_Org_P19-ENSEMBL_ID
Caption: To further define the molecular profile of the SarBC-0**1**  Supplementary Data 1
Genes (450): A4GNT, ABCA8, ABCG5, ABHD16A, ACOT12, ACOXL, ACSF2, ACTC1, ADAM7, ADAMTS3, ADAMTSL4, ADGRE5, ADGRF5, ADGRG1, ADH1C, AHRR, AIFM3, ALDH4A1, ALPK2, AMN, AMOT, AMY2A, ANKRD30B, ANKRD66, ANO8, ANXA2, APOB, ARHGAP44, ARMCX3, ARNT2, ASH1L, ASIC5, ASPRV1, ATAD2B, ATAD5, ATG16L2, ATG2A, ATP5PF, ATP6V0E2, ATP6V1C2, ATXN7L1, BCAM, BHLHE22, BIRC6, BLTP2, BOP1, C12orf75, C17orf75, C3orf22, C7, CACNA1I, CACNG1, CACNG7, CASP4, CCDC18, CCDC91, CCL25, CCNF, CD19, CDC42EP4, CDH5, CDK12, CEL, CELSR1, CEP126, CEP164, CEP170B, CES2, CES3, CETP, CFAP65, CFHR1, CHD2, CHPF2, CHRDL1, CKAP4, CLEC11A, CLNK, CLSTN2, CNOT12, COL11A2, COL19A1, COL3A1, COL6A3, COLEC12, CPEB2, CRACR2A, CREB3L3, CSMD1, CTXN3, CUL1, CYLC1, CYP2B6, DAB2IP, DCAF4L1, DCHS1, DCLRE1B, DDX11, DENND4B, DEPDC5, DGKB, DHRS7, DHX8, DLL4, DMGDH, DNAH11, DNAH7, DNHD1, DOCK10, DOCK2, DOP1B, DSCAML1, DST, DUT, ECT2, EGF, EIF2AK3, EIF2AK4, EIF2B5, EIF3M, ELAVL3, ELF3, EMILIN1, EML2, EPHA6, EPHX1, EPM2AIP1, EPS15, EVL, EVPL, EVX2, EZR, FAM180A, FAM81B, FAT2, FAT4, FBXO47, FOXF2, FRG2C, FRMD8, FRMPD1, FTL, GAPVD1, GAREM2, GASK1B, GATA3, GDF7, GLTPD2, GLUD2, GNB2, GPR108, GPR155, GPR158, GRAP2, GRK1, GRK7, GTF2B, GTF3C1, H2AC21, H2BC26, H3C1, HAGHL, HDAC1, HEATR1, HELLS, HERC2, HES4, HIVEP1, HK3, HOXA13, HPSE2, HRNR, HSPA2, IDH3B, IGDCC3, IGFBP7, IGSF10, IGSF3, IL9R, INPP5D, INTS2, IQCB1, IQCN, IQSEC3, IRS2, ITGA11, ITPR1, ITPR3, KANSL1, KAT14, KAT6A, KAT7, KDM3A, KDM5B, KDM5C, KIAA1671, KIF14, KIF27, KLHDC1, KLHDC7A, KMT2B, KRT12, L3MBTL4, LAMB2, LAMC3, LBR, LDHC, LEF1, LGI1, LMBRD2, LNPK, LOC730098, LRFN4, LRP2, LRRC25, LRRC8B, LRRC8E, LRRTM2, LTBP4, LVRN, LY9, LYPD8, LYRM7, MADD, MAK, MAML2, MAOA, MAPK8IP2, MBD6, MCM3AP, MED30, MFAP5, MGAT3, MICAL3, MLLT3, MMADHC, MPND, MPPED2, MRC2, MUC16, MYH11, MYH14, MYH3, MYO16, MYO7B, NACAD, NASP, NAV3, NCKAP1, NCOR1, NDUFB5, NETO1, NLRP2, NME7, NOL6, NOL9, NOLC1, NOX3, NPY2R, NUDCD1, NUFIP2, NUP188, NXPH2, OBSCN, OCEL1, ODAD3, OR10H3, OR10K1, OR1D2, OR2A25, OR2T1, OR52N4, OR5AN1, OSBPL1A, OTOG, P4HB, PACS1, PACS2, PALD1, PAMR1, PARP14, PARP2, PARP9, PCDHA2, PCDHA8, PCDHGB7, PDS5A, PEX6, PGPEP1, PGS1, PHAF1, PHF12, PIDD1, PLA2G4E, PLCH1, PLEKHA6, PNPLA6, POLD2, POLQ, POTEH, PPARG, PPARGC1B, PRADC1, PRB1, PRDM13, PRDM5, PREPL, PRKCG, PROCA1, PUF60, PYGB, PYGM, R3HDML, RAG1, RALYL, RASAL2, RASL10B, RBM25, RBM46, RELCH, REXO1, REXO5, RFX6, RGMA, RGPD3, RHOA, RHOB, RIMS1, RIMS3, RIN3, RNF111, RNF135, RNF14, RNGTT, RP1L1, RRAS2, RSPH6A, RUSC1, RXRG, RYR1, RYR2, SACK1B, SACS, SBK3, SCMH1, SCN11A, SCNN1D, SCRN2, SCYL3, SEC14L4, SEC14L6, SEMA3D, SEMA5B, SEMA6D, SERPINB13, SERPINI2, SH3D19, SHC1, SHOC1, SHPRH, SKIL, SLC12A4, SLC12A7, SLC13A4, SLC24A1, SLC25A22, SLC26A2, SLC35B1, SLC4A8, SLC5A5, SLC7A4, SLITRK5, SLU7, SMARCA2, SMG6, SNX18, SNX7, SORCS3, SPEG, SPPL2C, SPTBN1, SQSTM1, SRD5A2, SRFBP1, STAB1, STARD9, STBD1, STOX2, STRA6, STXBP1, SYNE1, SYTL2, TACC2, TAS2R19, TAS2R41, TEK, TEX2, TEX30, TGOLN2, TLE2, TLR5, TM9SF3, TMPRSS7, TP53, TPD52L1, TPD52L3, TPGS2, TPTE, TRAPPC13, TRIB2, TRIM25, TRPS1, TSC1, TUBA1A, TULP4, UBC, ULK1, ULK4, UNC119B, USF3, USP13, USP28, USP6, UTRN, VGF, VIT, VPS8, XPR1, ZBED1, ZBED8L, ZC2HC1C, ZER1, ZFHX2, ZFHX3, ZFHX4, ZFP57, ZFPL1, ZMYM1, ZMYND11, ZNF217, ZNF267, ZNF366, ZNF546, ZNF679, ZNF687, ZNF771, ZNF84, ZNF860, ZNF92, ZSWIM3
